Paper: PMC5792223
Source: Rummagene, which extracts columns of genes from supplementary tables. Genes are given as human symbols even where the study used another organism, and not in the table's order.

Column: aao4364.nxml--Associations_with_either_famine_exposure_or_BMI
Caption: All six CpGs mediated the relation between famine exposure and TG (P < 0.007; **Table 3**)  Mediation analysis: DNAm and the association between famine exposure and triglyceridesTXNIPLOC100132354PNPOLRRC8DABCG1SYNGR1
Genes (8): TACC1 SREBF1 DPF1 CRELD2 ABCG1 CPT1A ZNF385A IL5RA

Column: aao4364.nxml--Nearestgene
Genes (5): PNPO TXNIP ABCG1 SYNGR1 LRRC8D
